Paper: PMC9218654 (part 1 of 4)
Source: Rummagene, which extracts columns of genes from supplementary tables. Genes are given as human symbols even where the study used another organism, and not in the table's order.

Column: ADVS-9-2200818-s007.xlsx-HPDE6C7_exonSV_1683_gene_list-Unnamed_4
Caption: 1061, and 1683 genes in PANC1, BxPC3, and HPDE6C7, respectively (Figure 1f, and Table **S4**)  Supplemental Table 4  Click here for additional data file
Genes (1665): BMPR1B, ZSCAN20, ZFYVE1, GTF2F2, VCAN, PPARGC1A, EZR, DNAJC18, SLC9A1, CARNS1, HSPA9, NUTM1, BEND4, BAIAP3, TRPC7, ARPC4-TTLL3, ANXA10, AMTN, UCP1, DCP2, LGALS7, HERC6, NR1H4, CHEK2, LARP7, PAIP1, OR1L4, JAGN1, LSM6, INTS12, LGI2, DTYMK, SPON2, SLC6A11, RRH, ENOSF1, ANKRD17, OTP, BST1, GREB1, NME5, APBB2, RYR3, UGDH, NFXL1, DKK2, USP38, NFKB1, EEF2K, HACE1, TAX1BP1, SLC75A1, HAUS3, TAX1BP3, PRKAG2, MUC6, ELOVL7, DTHD1, LAMB4, TMEM68, SOWAHA, HINT1, FHDC1, COL4A2, ZBTB35, CPNE9, KCNQ4, TMPRSS11F, MAP1B, NBAS, COMMD8, XRCC4, ZNF713, SULF2, INTS1, LRIT3, SPDYA, ARHGEF38, HSPB3, CENPM, TAS2R46, GP1BA, SMYD3, AIP, SNX25, ZNF732, RIOK2, CETN3, METTL14, PARP8, CTSO, RHOBTB3, MMRN1, TAMM41, HCRTR1, ANXA3, GAS2L3, TEC, IL17RC, PURA, CD38, KGD4, UGT2B15, NPNT, SPOCK3, NEUROG2, ALB, ZSWIM6, IL9, EFNA5, GPX8, COX7C, DAPP1, EPB41L4A, SORD, LNPEP, PPID, ADRA2C, CISD2, MOSMO, SLBP, SH3D19, PRB3, GUF1, CXCL11, MSX1, MFAP3L, ANKRD26, CDK11A, CIDEC, LRAT, NAE1, MAN2B2, LCT, MATR3, ZDHHC22, BMF, CCDC125, CFI, QDPR, FAM241A, AIMP1, ANKRD31, NSA2, TRIM36, HAPLN1, CCT3, ETFDH, DDX60L, ENPEP, TXNDC2, POLR2B, METTL25B, BRPF1, PLXNA4, RWDD4, EVC, FGF10, KCNJ12, DRD5, SRFBP1, BHLHE40, GRAMD2B, GGA1, AFF1, FST, MINPP1, MANBA, PPIP5K2, FLG, CSGALNACT2, GSTP1, NRIP2, KDM6A, LARP6, SHROOM3, KLHL5, TRAF6, MMP24, SHLD2, TENT5B, SELENOP, LMNB1, ERG, PRRT3, ARHGAP24, TADA2B, CAMLG, SNX2, PFDN1, VAPA, CFAP96, MYO1C, NDUFA8, MEF2C, PGRMC2, BDP1, ADH5, JMY, NUDT6, ITPR1, RNF150, TBC1D14, C7, CCDC183, PRSS48, TRA2A, CALB2, MUC4, POLD4, IBSP, PIK3R1, SHANK3, CASP3, CSN2, PEF1, NRCAM, MUC5AC, WDR72, ZBTB20, AGA, NR3C2, GHRL, CCNT1, FAM53A, CDKL3, SCNN1A, ARL15, SYNPO2, OGG1, AGAP9, MND1, DNAL1, STX18, CXCL3, MRPL21, EMB, SETD9, RELL1, PDGFRA, HEATR4, YTHDC1, LYSMD3, ZNF595, CENPU, ARSJ, CNOT1, ENPP6, DTX2, PAMR1, SIRAL2, RBM18, TRMT61A, SLC46A1, TMEM150C, TBC1D19, AFF4, MICU1, LIMD1, LRP1, LIMCH1, SCRG1, STAT6, PSPH, PITX2, SREBF1, EMC6, PRDX3, HRH1, STK32B, COX18, OR1Q1, ANO4, LAP3, TINAGL1, KRTAP5-7, CENPE, FAM184B, GPR152, MRPS17, FBXO8, SPCS3, LHFPL2, PELO, ATP10D, HS3ST1, PRIMPOL, ERVMER34-1, GIN1, TANC2, BLOC1S4, MACROD1, SLC17A8, FBN2, WDFY3, LCORL, ATP5ME, ESPL1, MCCC2, TBC1D9, SACK1H, PRKAB2, FAT4, TIGD4, TMEM40, NOL12, C1QTNF7, RPS24, CRHBP, ZXDC, PKD2, NFYC, GRPEL1, ANXA5, SEC13, SHISA3, ACOT12, SYNDIG1L, CMYA5, CYP3A43, FAM161B, FER, HRNR, CPLX1, ZNF208, MUC2, KCNQ2, UROC1, SERF1B, GSTT1, SPATA18, ZCCHC9, GAK, CDH16, FAM53C, UGT2B4, PNMA1, NOAZFP, GABRG1, EML5, OSTC, GCAT, CC2D2A, AURKA, TTPA, CAMK4, DSPP, KIF25, MRPL1, NEK1, KRT4, ADH1C, RBM39, IFT81, NIPSNAP2, CDC42SE2, TMCO4, PTGS1, RAP1GDS1, PPP3CA, ALDH7A1, TMEM156, CCNC, THAP6, CPE, FAM114A1, F11, DHX15, STRBP, PABPC4L, FABP2, SORCS2, C22orf23, EREG, DDX4, MXD4, DCAF4, PGBD5, ESM1, ZNF366, FAM149A, CLDN24, OCLN, FBXL16, TERF1, SH3BP1, DENND10, KLHDC2, ARPC4, ZNF474, GPRIN3, ARMH1, RBM25, C4orf17, KCNN2, SCLT1, CDK2AP2, DPF3, EXOC1, ANKRD50, RAD50, CCSER1, TMEM267, UBE2D3, COPS4, ARHGEF28, ANAPC10, ACSL1, NRP1, STK11, IGIP, VCX3A, HERC5, EXOSC9, CCNA2, CCS, PPBP, CFAP300, VMA12, GUCY1A1, MMAA, TNFSF11, WDR17, TRAPPC9, NKX3-2, PROM1, ADAMTS12, TSACC, CKMT2, FAM151B, SLC9B2, CLOCK, ASB5, OGDHL, SERINC5, SARM1, PAM, LGALS1, SOD3, PLAC8, CCDC83, LIX1, SPARCL1, CCNG2, TMEM144, TULP3, SGPP1, TCF7, CYTH4, HOMER1, SKIC3, SLC16A7, FGA, NANOS1, SFXN4, MAEA, ITGA1, ELOVL6, POU6F2, PRB4, CFAP184, LRPAP1, KLKB1, SREK1IP1, TXK, NOP14, MAST4, SHPK, SGCB, PIK3C2G, MERTK, FNIP1, REEP5, NSG1, PALLD, SFN, SAP30, PYCR2, SLC6A12, PLBD1, ZC3H15, SEC11C, OR1B1, MRRF, ACOT6, HSD17B13, ENAH, RPL34, SOX10, NSUN2, MAD2L1, VSX2, TADA3, ABRAXAS1, POLK, AGO1, PLXND1, CAST, PTK2, MAML3, ADH6, FAM186A, STOX1, USP4, CYTL1, POMZP3, SOWAHB, MCIDAS, CXCL1, LRRC49, IL2RB, EMC3, PCBD2, ALDH6A1, AP3S1, HSPA4L, H2AZ1, GHR, OR5P2, IL4, HERC3, BBS7, S100Z, ELMOD2, PTEN, PITX1, MRPS18C, GCNT4, IFTAP, FAM174A, IRF2, LEFTY1, NDUFV1, FIP1L1, PRG4, FGFBP1, GPR78, DCLK2, FAM47E, LRRC66, CHST13, SLC10A7, ANTXRL, NUDT12, NSUN7, PCGF3, MASTL, PRKG2, PRDM6, FOLH1, CTNS, ERAP2, CEP44, SPAG16, TLL1, FAM81B, KIAA0825, ODAPH, AADAT, TOB2, PRAM1, ATG12, SSTR3, CRYBG2, CLCF1, ROMO1, PROSER2, NDUFAF2, ARL9, PDE4DIP, PPP2R2C, NNT, TRNAU1AP, SLC16A8, RASL11B, TACR3, CXCL2, TRA2B, SEC31A, KLHL2, CASKIN2, TMEM184C, MKNK2, OTUD4, TRPV1, FGG, PPP1CA, SYTL3, TENM4, SLC23A1, LYAR, SLAIN2, TMEM175, RASA1, NMU, PLK4, MOCS2, CIPC, BUB1B, PTPRK, NDUFC1, LRP2BP, TLR10, APC, MYO1A, GTF2H2, CCDC110, SNX24, PAK2, QRICH2, CEL, RAD17, TMEM192, MATK, SDE2, CYP2U1, ISCA2, GRK2, LRBA, PPP2CA, ANXA8, VSTM1, ZAR1, USP6NL, TLR2, RNF220, CCDC112, PLIN4, SLC38A9, SLC22A5, CPB2, LGALS2, RASGEF1B, CDC20B, LETM1, PDE2A, MAGEC1, GYPB, UQCRQ, SLC4A4, RABGAP1, SH3TC1, SPATA9, ZCCHC10, ATP8A1, CKAP2, GPBP1, TATDN2, OR1L1, VCX, UVSSA, ING5, FMO5, MED28, KCNN3, DCTD, PAIP2, TRMT10A, YTHDF3, SPZ1, BAG5, DNAH17, CORO1B, ZNF492, KIF16B, ACOT2, MAP2K3, PRDM5, SPOCK1, CSNK1G3, TEAD4, NFS1, RHNO1, JAKMIP1, DDX60, BOD1L1, ENTPD2, TENT2, AP3B1, MZB1, EPHA6, PDLIM3, SLC9B1, EPGN, TMEM134, SSH3, SRD5A3, IL15, CCNI, YAP1, EGR1, ZCCHC4, LEF1, FBXO4, UGT8, SLC26A1, SLC25A4, CDC25C, C5orf15, TMCC1, ASAP2, OTOA, EPHX1, TRAF3IP3, KIF2A, STARD4, MYOM2, SPATA24, CIAO2B, INPP4B, PICK1, SLC25A31, CGREF1, PDE4D, SEC24A, RILPL2, UBE2D2, P2RX5, GLRX, CCNB1, CXCL9, POLR3A, PRKAR1B, UGT2B17, KCNJ15, EGF, MTMR14, CCNO, RGS12, SLC7A11, PNPLA4, RAPGEF6, OR1J1, STOX2, NUP54, CTNNA1, TRNP1, PPIC, GNPDA1, CXXC5, HPGD, SHISAL2B, CHRAC1, MYOM1, ADCY4, RSU1, PDLIM4, JADE1, ZNF141, CHD1, SPRY1, TMEM131L, GAR1, MYO7A, CRB2, UACA, NBPF1, LGALS7B, IRAK2, SMIM14, VWA3A, ERCC8, FLYWCH1, PDLIM5, ABI3BP, RAC2, DMP1, PHAX, CATSPER3, ACOXL, CTRB2, PDXP, AGO4, ANKRA2, FLNA, ARL10, BMP3, SLC1A2, C4orf33, ZBED3, WDR89, NDEL1, ADD1, SLC30A5, FMN2, ASPNAT, PAPSS1, ECHDC3, HASPIN, DGKQ, GALNT18, FEM1C, EIF3L, ZNF608, NUDT9, CITED4, EDEM1, SMAD1, FRG1, G3BP2, TKTL2, TRIOBP, SMIM15, RPTN, ANXA2R, SLCO6A1, PGGT1B, GRIK2, KIF26A, BIRC6, ISL1, MIDEAS, IL6ST, SCYL2, MAN2A1, TDO2, SULT1B1, RAB28, IL31RA, TMEM97, ZNF236, USP53, MLC1, RPS6KB2, CHSY3, ZFP42, CHRNA9, HEXB, FBXL5, ITGAE, CCL28, KIAA0232, SNAPC1, ISOC1, HES5, MAP3K1, ANTXR2, NOA1, AFP, GXYLT1, TNNT3, ERBIN, GAB1, BRD8, PRSS12, GABRA2, HPF1, ZBTB49, COA8, CYRIB, ADAMTS19, CPEB2, CLGN, SV2C, NUMB, ARLN, MBLAC2, TRPV3, PGCKA1, FAM170A, MYOT, ABCD4, TCHH, SEC24B, RPS23, CDC27, REEP2, AASDH, CCDC149, UPF2, COL25A1, YIPF7, MEGF10, PLA2G12A, NUDC, PLRG1, TRIML1, TMEM165, PCSK1, SLC30A9, ADK, ANKRD20A1, PSEN1, ST8SIA4, MACROH2A1, GRK4, PJA2, ARHGAP6, NAA15, GOLGA6L2, DNTTIP2, TRAPPC13, TMEM171, COL16A1, SAR1B, CFAP299, ZBED11, CDA, RAG2, NPIPB4, MIER3, PLAUR, DTWD2, TMA16, ODAM, UBE2QL1, FLRT1, PAPLN, HNRNPDL, TET2, CAMK2D, BCL9, AP3M1, MUC1, NAP1L5, MYH10, HAUS4, ZNF181, THAP4, ETF1, REST, TGFBI, ARRDC3, IDUA, F2RL1, SNCA, RUFY1, SLC22A4, NBPF12, PPA2, PSAPL1, SNCAIP, SLC25A48, CCDC63, CTRB1, UTP15, PITPNM1, ATP2B2, TRIM54, MTTP, KANSL2, CENPH, TBC1D22A, HELQ, TMEM128, NKX6-1, HSD17B4, NSD2, HAUS2, UTP3, PACRGL, OVCH2, IRF1, LHX6, USP17L15, FGFRL1, PHF20, MSH3, HAND2, CLCN3, TAC3, FBN1, DCAF4L1, XTBD1, SEPSECS, CASP8AP2, TNFAIP8, CABP5, CD180, TMEM87A, GPALPP1, ANKRD34B, ZFYVE28, CNGA1, ANKRD54, CXCL10, PDCL, DENND1A, ZNF718, DLG5, BIRC3, EVI5, SPMIP2, SIL1, GLRA3, SLC4A9, OCIAD1, RFC1, RBPJ, RIMOC1, MYL5, GSX2, DHX29, DDX10, WDR36, HTT, PLA2G6, LRRTM2, CEP120, ADH4, PDCL2, RHOH, HMGB2, CNBD1, RNLS, AFG2A, GBA1, TMEM129, ZNF410, BLTP1, OPA1, WWC2, GDF9, PF4V1, CCDC152, PKHD1, VDAC1, RHBG, LYRM7, COQ2, TRAPPC11, ANK2, IRF2BPL, MSANTD1, CDKL2, NUTM2A, PTPRCAP, TOGARAM2, CELSR1, ADH1A, PARM1, HOPX, SCARB2, SMN2, ADCY6, RXFP1, FAM13A, PLK2, ZFYVE16, ZNF626, NPC2, ANKRD36, C1QTNF6, TEF, POLR2F, TSG101, ZNF98, PGM2, ABCA1, FOXO6, VRTN, FDCSP, ADSS1, WDR1, NAA11, RNF4, ADAMTS7, ZDHHC11, EDNRA, CXCL5, SLC10A6, FANCD2, GPKOW, RPUSD3, FAM193A, NAF1, DHFR, CARD10, IPO11, ABCE1, LDB2, IL17RE, DUS3L, SULT1E1, RASSF10, SMARCAD1, ATG7, NKAIN3, PRRC1, CXCL14, MUC20, GRSF1, PRIM2, MKRN2, SERF1A, PDE6B, CNOT6L, ACSL6, DNAJB14, RC3H2, NEIL3, GGH, SRP9, KIF20A, HRCT1, PRR5L, MCC, FAM25C, UCHL1, CBR4, TENM3, POLN, DMXL1, NAAA, GLUD1, PDE5A, CYP4V2, TLR1, ARB2A, CDO1, RNF175, ARL8B, IMPDH1, ADAMTS16, UBE2K, BTF3, UGT2B28, CTBP1, WDR43, RFESD, GUCY1B1, DEPDC1B, CRLF3, IFT20, CHIC2, MRPL42, RUFY4, NCAPG, ANAPC4, RAB33B, TRIML2, TRPC3, GPN2, WDR41, KIF3A, NAIP, NCF4, ACAN, CACNA1B, NPFFR2, SRP72, GZMB, PAQR3, CABP2, LOX, METAP1, SPATA4, FAT1, CYP20A1, CLNK, ZNF302, F2RL2, PTCD2, HELT, TRIM2, PPWD1, ATG4B, USP7, GPR150, SLC12A2, EPPK1, FANCD2OS, ACOX3, GPM6A, RP1L1, EVC2, CDKN2AIP, SPEF2, FOXD1, ZBTB26, STAP1, PAPSS2, ZFP64, SLC35E2B, SLIT2, CCNI2, SETD7, LCK, PCDH7, TAPT1, MOB1B, STIM2, ANKHD1, C4orf36, AGGF1, MTX1, VCL, RBFOX2, CLEC17A, FRAS1, GRIA2, SMAD5, ADH7, HBEGF, NIPAL1, CNTN5, ITFG2, NRG2, AFAP1, TXNRD2, FADS6, ANKRD37, YME1L1, DCUN1D4, AP1AR, ZNF233, SSBP2, PPP1CB, RASSF6, ZNF461, HBG2, PTPN13, FOXM1, ARHGAP10, ANKDD1B, COQ6, IGSF6, NUP133, THAP9, TLR3, CXXC4, C5orf63, SLCO4C1, PLCXD3, MRFAP1L1, SMIM20, SHROOM1, KCND1, BBS12, ATG10, GRK5, SCOC, CA7, SEMA6A, MUC7, ACBD5, GSTCD, RASGEF1C, CAMK1, HMGCS1, C5orf34, SCAMP1, HPSE, P4HA2, POLR3E, WDR19, GALNTL6, NR0B2, POLR3G, NBPF20, IGFBP7, FHIP1A, SLC27A6, MTX3, TBC1D10C, CDS1, NRDE2, FOXRED1, SUMF1, NLN, ARFIP1, TSLP, ZFYVE19, PRB2, HNRNPA0, NDST3, ANKRD36B, BRK1, KLB, PDZD9, GALNT7, FGF5, RAG1, P2RX1, NLK, TANK, CABP4, SEL1L3, RGMB, METTL9, TTLL3, MGARP, ADH1B, TXNRD3, ARL14EPL, GNPDA2, LARP1B, CCNH, PSMD14, GFM2, PPP2R5E, CENPK, ABTB3, TMED7-TICAM2, HADH, MICALL1, ANKRD13D, TMEM167A, MAB21L2, ATXN3, MRPS30, CPZ, KLHL3, TBC1D1, TICAM2, RCHY1, SCAPER, GYPE, TMPRSS11A, AREG, BTC, ZNF721, LRRC70, NICOL1, TP53TG3, PPM1K, DHRS4L2, MTHFD2L, HBG1, FAM169A, CDR2, VWA2, MACIR, KIF9, TNIP2, PDS5A, C4orf46, MEPE, C5orf24, VGLL4, LTBP2, SH3BP2, PDE8B, H1-0, MGST2, PCDH18, PRDM8, DNAAF4, RGS7BP, UFD1, POLDIP2, KLHL8, NPIPB5, ANXA8L1, GNRHR, KIT, WNT8A, HGFAC, VTN, DCK, FGF2, ARSB, USP46, UBE2B, LIN52, SCGB2B2, ATAD1, TIGD2, KCTD17, NAB2, KLF3, SCD5, SLC25A46, TNFAIP1, UFSP2, S100P, ART3, FSTL4, PROB1, MAGI1, ESYT3, NR2F1, NREP, ZNF880, DIMT1, ZNF518B, SCN5A, STPG2, ENTPD5, KDM3B, LAPTM5, ADAMTS3, NELFA, GJA5, ABLIM2, RBM47, EIF4E, ARSK, LEAP2, ZNF816, MOCS1, F2R, SLC34A2, NIBAN2, STING1, PEX5, LAMTOR3, PKD2L2, ZC3H14, SKP1, UPK3B, ACTRT3, BAIAP2L2, TAFA1, SSC5D, SLC2A9, CDC23, DCAF16, UQCRC2, PTPN21, AGO2, HTRA3, MED12L, ZNF827, MRPS27, TXNDC15, ZDHHC18, DHX9, N4BP2, NBPF10, IGSF10, GASK1B, MUC3A, MFSD8, MYO1D, APOL5, TBCK, ELF2, CSNK2A3, ZC3H7B, TRIM23, PAICS, BDH2, SEC24D, PIGV, TDRD9, ALPK1, AHRR, NXPH4, GKN2, ANKRD55, GTF2H2C, CHD1L, FAM47E-STBD1, TMEM161B, PDP2, FAM25A, ATF2, MSMO1, SCFD2, TMPRSS11E, MAPK10, ELL2, ACOT4, HHIP, ERAP1, EPHA5, ACTBL2, ASPA, ECSCR, WFS1, PPEF2, BANK1, DDIT4L, YTHDC2, LEFTY2, ACP6, TERB2, NPY1R, JADE2, ARMCX4, CSF2, KLF15, PTGR2, NIM1K, CXCL6, TMPRSS6, LNX1, PDGFC, SH3RF1, EMD, POC5, OR1L8, IGFN1, DMGDH, CDK11B, ASAP1, FSTL5, IL13, INTU, SFRP2, ABCG2, TIFA, FNIP2, CES2, NACAD, SORBS2, CRELD1, SRP19, VEGFC, HP, UGT2B7, CASP6, SEC22B, MTNR1A, TLR6, KDR, NDUFS4, TMEM53, ACTR3, ADAMTS6, ASPG, BHMT, ETNPPL, CEP135, KCNIP4, PDGFA, OCIAD2, ZNF676, THEMIS2, ENC1, ADPRHL1, CAMKK2, DDX46, MFNG, STATH, ZNF543, RRAD, SMN1, RNF113B, TRMT61B, KIF27, COMMD10, MUC19, ZBTB6, GLRB, RNF180, KRTAP4-1, TMPRSS11D, MORN5, TMEM232, ELFN2, DOK7, CRACD, PANK4, RUFY3, CCDC158, TUBA3E, IL5, TG, ITGA2, SGTB, PTPN6, KLLN, TMED7, GALR3, HSD17B11, TNFRSF14, UNC5C, CRMP1, SPP1, TRMT44, FGB, RPS3A, TNIP3, EIF3A, TSPAN5, RAD9A, NT5C1A, FCHO2, KCTD4, PSD2, H2BC3, OXCT1, FGFR3, LIN54, FBXL17, CSMD2, HSPA4, THAP10, GPATCH3, CNTNAP4, SPMAP2L, TACC3, CORIN, TBCA, RPL9, LIAS, PRRC2B, RGN, CENPC, PPAT, SDAD1, EDIL3, MCTP1, THBS4, TMEM63A, SNX18, TSPAN33, VHL, HMGCR, TNPO1, RASGRF2, NOC4L, BHMT2, SMARCA5, SGMS2, TMEM154, MCUB, CERT1, RAB31, CDC42EP1, MYOZ2, FHIT, ARAP2, RAPGEF2, MARVELD2, ING2, MRFAP1, PI4K2B, NBPF11, ACAA2, RAF1, TMEM33, POU5F2, SLC39A8, GFRA3, RAB3C, PIGG, CYSTM1, ANKLE2, NEGR1, MAP9, MTREX, FAM13B, TAF9, FRG2, TRAM1L1, ANKHD1-EIF4EBP3, IQGAP2, UBA6, USO1, PRR16, BMP2K, FBXW7, CDK7, PRDM9, SLC49A3, CROCC, SREK1, STK3, RNF212, SPINK14, FRYL, EIF4G2, HNRNPD, ENOPH1, ITGAV, ATOH1, CWC27, FREM3, SLC10A4, ACOT1, HCN1, FGFBP2

Column: ADVS-9-2200818-s007.xlsx-PANC1_exonSV_1017_gene_list-Unnamed_4
Caption: 1061, and 1683 genes in PANC1, BxPC3, and HPDE6C7, respectively (Figure 1f, and Table **S4**)  Supplemental Table 4  Click here for additional data file
Genes (1006): PDS5A, PAPSS1, PPP2R2C, LRAT, TBC1D9, CXCL9, COX18, AREG, USP46, SACK1F, WFS1, JADE1, OTUD4, N4BP2, WDFY3, SCRG1, GJA5, IRAK2, NAF1, FGFR3, ABRAXAS1, TRAPPC11, NPIPB4, PAICS, EGF, PPP3CA, TRIM54, MSX1, ARSJ, HS3ST1, ANKRD17, HNRNPL, GASK1B, IRF2, GALNT7, COL6A1, TBC1D1, LARP7, MRPL21, BLOC1S4, TBC1D3H, AGA, ZFP36, CAPN12, GABRG1, SEPSECS, CDR2, NAAA, ADD1, TRIML2, SARS2, DCK, TMEM167A, ACTN4, FRAS1, GSTT2B, LGALS7B, SHROOM3, CCNG2, ANKRD37, FAM149A, TET2, ETNPPL, STPG2, GRSF1, PMF1, PRIM2, SEC31A, RWDD4, GNPDA2, SCFD2, GPR78, MND1, CALB2, AASDH, SLC12A8, NFKB1, KRTAP4-1, NPY1R, RPL9, MTNR1A, PTPN1, DDX60L, BRK1, RCHY1, UTP3, MRFAP1, MTBP, PPIAL4A, NOAZFP, SCD5, TM4SF20, PCDHB4, RGS12, PABPC4L, MGST2, SLC25A44, IGSF6, FSTL5, UVSSA, SOD3, SPMAP2L, NSUN7, FAT1, PTK2, POMZP3, TUBD1, SMAD1, RPL34, ATP10D, VHL, ENOPH1, SMG5, CCER2, FMO5, MAD2L1, SMARCA5, OPA1, MERTK, GNPDA1, EREG, NSG1, HAUS3, CLPSL1, RGS6, CCSER1, DNER, TRIM2, LRFN1, FOXO6, ANAPC4, PGM2, CCDC110, TBC1D19, SLC35E2B, GUCY1B1, ALB, CYP27C1, RECQL4, CNTN5, DRD4, CXCL10, PTPN13, KIT, FREM3, ADH1C, TBC1D3F, AHRR, P2RX1, SPRY1, RBM47, FNIP2, COPS4, NEUROG2, SPTLC2, LMNA, MUC2, DDTL, UNC5C, MTTP, TIGD2, TNNT3, KCND1, ZBTB49, CSGALNACT2, CISD2, DHX40, CENPC, TMEM150C, DOK7, CCNP, FGFBP1, CC2D2A, ZNF676, COL17A1, PGAM5, MAGEC1, CYP2U1, SCAPER, ANK2, PSPH, SPOCK3, DUS3L, TMEM156, BOD1L1, ADH6, ENOSF1, ADH4, UCHL1, TAS2R46, ADAMTS6, KIF27, PRB3, FLYWCH1, TTLL10, KLHL5, FANCD2, RAPGEF2, SAMD4B, CCS, HELT, SRP72, DDIT4L, CXCL2, PF4V1, MRFAP1L1, ODAM, PSAPL1, ZNF827, PRKG2, ANTXR2, MUC20, CCL3L1, SH3D19, MTAP, BANK1, KLF3, MLC1, HBG2, RBCK1, PCDHB8, EPHA5, ZNF536, EXOSC9, HPSE, LRP2BP, SNX25, FBXO17, ZNF141, NRDE2, ULK1, CASP6, FOLH1, NIPSNAP2, PPA2, MUC19, RPS3A, CCDC83, PDCL2, RNF175, PCDHB6, FAM114A1, CCDC149, CLCN3, TPSAB1, ANKRD36, MRPS18C, CENPE, ANXA10, NPNT, H2BC3, WDR1, GSX2, FAT4, CD38, HPF1, CHRNA9, GYPE, MEPE, CPE, FHDC1, GRPEL1, COL3A1, ACSL1, EDNRA, MOB1B, UBE2D3, C4orf46, SLC5A11, CCNA2, HNRNPDL, ATP5ME, MAN2B2, NICOL1, NBPF9, HGFAC, METTL25B, GABRA2, WWOX, VWA3A, SLC30A9, METAP1, HBG1, PGRMC2, TXNDC2, TRPC3, ACOT1, BMP3, UGT2B15, NEK1, SLC9B2, TUBA3E, HELQ, CDKN2B, C1QTNF7, NAA15, FAM184B, SLC6A12, AFAP1, FRG2, DCTD, SDAD1, ASB5, MMP24, PIGG, KRT10, KCNIP4, ETFDH, ERVMER34-1, KCNJ12, NMU, CRMP1, NBAS, LGALS13, CXCL5, MYO7A, GALNTL6, PRKAB2, TSPAN33, SCUBE2, PPID, CPB2, ATOH1, PLK4, SGMS2, SLC39A8, HEXD, ESPL1, ACP6, SH3TC1, NKX6-1, UGT2B28, DYRK1B, GBP3, MUC5AC, INTU, SFRP2, ASPNAT, ABCG2, FFAR3, FBXO27, MYOZ2, PHAF1, MXD4, TACC3, VGLL4, CDKL2, TMA16, FDCSP, ADH5, CAMK2D, PIK3C2G, RNF212, HADH, SYNPO2, ZNF543, DHX15, LAMTOR3, HNRNPD, SLC25A4, MAPK10, TMEM154, DMXL1, FGFRL1, DTX2, GHR, FGF5, SLC4A4, BHMT, CRACD, CDKN2A, SHISA3, OVCH2, ATP2B2, TMEM184C, TLR1, TIGD4, NPFFR2, LRIT3, PLA2G6, KLHL8, ADH1A, SCARB2, PTPRK, RINL, SEC24D, TMEM33, POLR3E, PPAT, ABCE1, STAP1, TBC1D3G, COL25A1, IGFBP7, EVC2, CXCL6, DRD5, ADPRHL1, TMEM144, GRIA2, HHIP, TRA2A, USP7, DAPP1, SEMA4A, PKD2, FGG, CDC27, SPARCL1, SMIM14, MCUB, CCDC158, PPFIBP1, MUC7, ZAR1, TAX1BP1, GPM6A, LAP3, UNKL, GUCY1A1, MAB21L2, MGARP, SLC10A7, CPLX1, PCDH18, JAKMIP1, ACAA2, SPP1, BDH2, BCL9, WDR17, UGDH, KRTAP5-1, UBE2K, NUDT9, TMEM68, SLC22A11, CLPS, CLNK, LNX1, STIM2, ECH1, NAA11, ARMCX4, VEGFC, RRH, PGBD5, OCIAD1, NELFA, COPB1, NUP54, AFP, LCORL, ROCK2, FAM47E, CNGA1, NPIPB5, PITX2, CXCL1, TMPRSS11F, ATG7, ELMOD2, AP1AR, CENPM, EIF4E, CACNA1B, ACOX3, PCDHB5, SLC2A9, TBCK, FGA, TSPAN5, TENM3, NFXL1, AIMP1, FGFBP2, SGCB, PLEKHG2, CPZ, TSPAN8, BLTP1, IFNL3, TRMT10A, AFG2A, FBXW7, SLC9A1, PPM1K, ZNF236, AFF1, ZNF208, CLGN, ARHGAP10, RUFY4, PCDHB3, SLC6A11, CEP135, NUTM1, SLC26A1, MED28, MOCS1, OCIAD2, HERC6, CEP44, BBS12, KLHL2, TLR10, USP47, FBXO8, TRAM1L1, MRPS12, RAB28, STX18, ADAMTS3, PRB4, PAQR6, RPS16, MYOM1, PRIMPOL, TAS2R43, MFSD8, EIF4G2, ERF, ZNF780A, DRC4, ANKRD20A1, GMFG, PKD1L3, USO1, ZNF713, AMTN, NIPAL1, COQ2, C4orf36, SUPT5H, VWA2, COL4A2, MAP9, ANKRD36B, SLC7A11, PCGF3, SETD7, PAF1, PLA2G12A, TCHH, TAMM41, SCOC, GSK3A, KLHDC2, NSD2, DNAJB14, ANXA3, DCAF4L1, RELL1, ANKLE2, ZNF595, H2AZ1, SHANK3, TENM4, BST1, NBPF12, FAM241A, NCF4, VMP1, IFT81, SMARCAD1, MAP3K10, NFKBIB, LARP1B, ENPP6, PPEF2, GNRHR, FCGBP, CENPU, TNIP3, RAB33B, ADRA2C, ALPK1, RASGEF1B, TAF4, ARLN, AADAT, UGT2B4, ART3, MED12L, SORBS2, DSCAM, GP1BA, SCNN1A, SLC10A4, GAK, GUF1, CDKN2AIP, UCP1, NSUN2, PSMC4, PDGFC, FAM13A, RNF150, MRPL1, MKNK2, MUC3A, IFNL2, CTSO, UGT2B7, CATSPERB, BGLAP, CROCC, HPGD, FAM193A, CASP8AP2, DCUN1D4, OGDHL, TBC1D22A, ELOVL6, CBX3, PTPRN2, TMEM175, HRH1, GALR2, APBB2, KLKB1, FAM53A, KRT6C, IDUA, PDE4DIP, REST, MANBA, NAP1L5, MTHFD2L, OTOA, KRTAP4-8, SRD5A3, PDE6B, DDX46, PCDH7, RUFY3, FAM47E-STBD1, CLOCK, SLC25A24, SREBF1, PRDM8, TLR2, SLC75A1, THAP6, G3BP2, SPAG16, SPINK14, ANAPC10, NPHP4, ZFYVE28, PPARGC1A, UGT8, LETM1, FANCD2OS, BEND4, SH3BP2, SPMIP2, DMP1, PROM1, USP53, RIPOR3, NR3C2, FBL, NCAPG, MICALL2, ZNF721, PRDM5, CTBP1, CRLF3, MYL5, PRSS12, SEC24B, CXXC4, SBSN, SLC10A6, ABLIM2, KDR, SH3RF1, MAEA, ANXA5, TEC, NOA1, KCNQ2, CCDC183, TXK, SLC49A3, THEMIS2, BMPR1B, RAP1GDS1, TMEM131L, HSPA4L, UBE2QL1, CRELD1, TACC2, HTT, DHRS4L2, PABPC3, TRIML1, PARM1, MMRN1, OSTC, ABTB2, FRG1, NBPF20, SLC34A2, ZNF546, CYP4V2, MEX3A, KIF25, MAP2K3, CLC, SEL1L3, UFSP2, PNPLA3, SLC25A31, RXFP1, UQCRC2, S100P, SAP30, SLC9B1, TMEM192, SAMD1, ARHGEF38, YTHDC1, EEF2K, EZR, ZFP42, TTC9B, TMEM128, CNOT6L, LNP1, PALLD, WWC2, FAM186A, HRCT1, DCLK2, IGFN1, BTC, HMGB2, POLR2B, RASSF6, CTRB2, FHIP1A, FBN3, IBSP, GFPT2, POLN, FAM171A1, EVI5, SMARCA4, CGREF1, UBA6, SLC22A31, HSD17B11, IGSF10, C4orf17, MRPS17, DTHD1, SPON2, IL15, GPKOW, PKD1, FIP1L1, CFAP96, KIAA0232, ACE, SLIT2, GYPB, DNAH17, CHIC2, ADH1B, DICER1, EVC, C4orf33, LIAS, TMTC2, FLG, ANKRD36C, CSN2, MSMO1, BBS7, LEF1, PAQR3, ZNF518B, BMP2K, RFC1, PAK4, PITPNM1, MEOX2, CDK11B, EPGN, TDO2, RBPJ, HOPX, ZCCHC4, CBR4, LIMCH1, GPRIN3, KLB, CARD10, LDB2, HERC5, PDGFRA, CFAP299, SCLT1, PDSS2, TLL1, CTRB1, RHOH, ENPEP, TLR3, CKAP2, GNAS, GOLGA6L2, ATP8A1, INTS1, MED29, TADA2B, ARL9, HAND2, ARAP2, ZNF718, RPTN, SEC13, ELF2, ADH7, LSM6, LRBA, CXCL3, SSC5D, LYAR, ARFIP1, OTOF, MSANTD1, FBXL16, PRSS48, GALNT18, DLL3, GHRL, TLR6, DDX60, LGALS4, EPPK1, SCN5A, TKTL2, FADS6, DKK2, PACRGL, SEC23A, KRT4, CORIN, SLAIN2, TMEM129, PDLIM3, CDS1, QDPR, ODAPH, UPK3B, STOX2, RRAS2, LGI2, PDZD9, SPATA9, GLRA3, LIN54, ZNF626, ANO9, NCCRP1, FGF2, PDLIM5, RUFY1, SPATA4, CFAP184, TXNRD2, NBPF10, ZNF780B, CDK11A, METTL9, NEIL3, TIMM50, DCAF16, FBXL6, LRRC66, SLBP, PGCKA1, ING2, GSTCD, EID2B, SELENOV, CFI, GRK4, LGALS7, MOK, CABP5, PYGL, TAPT1, THAP9, DGKQ, MFAP3L, FRYL, DHRS4, STK32B, STATH, COMMD8, SULT1B1, BAIAP2L2, LRPAP1, PLRG1, SORCS2, INPP4B, TRMT44, MUC6, CHM, RYR1, TATDN2, TMPRSS11E, FOXRED1, GAB1, MOSMO, IRAG2, BCAS4, MMAA, CXCL11, TMEM165, INTS12, SUMO3, NOP14, HERC3, AURKA, NDST3, CYTL1, NKX3-2, SEC22B, UGT2B17, CHD1L, SH2B2, TACR3, FABP2, TNIP2, ANKRD50, TECPR1, VIPR2, NDUFC1, CPEB2, ACTRT3, ARHGAP24, NBPF8, ZNF732, USP38, TMPRSS11A, KRT6B, PEBP1, RNF4, GLRB, MUC1, USP17L15, PDE5A, SPCS3, EML5, SMIM20, GAR1, COL8A1, PRTFDC1, DSPP, TMPRSS11D, CLDN24, SIRT2, SULT1E1, HAUS4, RASL11B, ZBED11, DNTTIP2, ANO7, HSD17B13, FBXL5, PARD6B, GSK3B, METTL14, EXOC1, TSPAN4, PLAC8, TIFA, TBC1D14, AKT2, OR5P3, PCDHB7, PI4K2B, FGB, EID2, LAPTM5, TK1, F11, YIPF7, NBPF11, CASP3, SNCA, MAML3, STOX1, CCNI, PPBP, HTRA3, WDR19, IFNL1, SOWAHB, SPATA18, NUDT6

Column: ADVS-9-2200818-s007.xlsx-BxPC3_exonSV_1061_gene_list-Unnamed_4
Caption: 1061, and 1683 genes in PANC1, BxPC3, and HPDE6C7, respectively (Figure 1f, and Table **S4**)  Supplemental Table 4  Click here for additional data file
Genes (1049): UCHL1, PPP2R2C, CALB2, PDGFRA, RASGEF1B, EIF4E, PF4V1, GYPB, MED28, SH3RF1, ANAPC16, HSPB2, FAM193A, NAP1L5, BTC, ZFP42, KLHL5, TBCK, ETNPPL, C9orf72, PRDM5, NFIB, SORCS2, SLC35F2, ADH6, CCSER1, TENM4, FDCSP, SLC10A7, GP1BA, USP46, COPS4, ZNF718, TRIOBP, UBE2D3, UGT8, PTPRK, AKR1C2, CPZ, SGCB, APBB2, SAP30, BNC2, DENND4C, NOAZFP, FHIP1A, PER3, MUC5AC, IL18, PROM1, SLC7A11, MAML3, MYL5, KLHL9, IFNE, ADH4, ANK2, TRIML1, ZBED11, ESPL1, GABRD, ADH1A, SLC39A8, SLC49A3, TNIP2, TNC, SH3D19, PRB3, DMRTA1, IFNA5, SPMIP5, MOCS1, FSTL5, SPMIP2, HERC5, NAA11, NFXL1, ELAVL2, GSTT1, METAP1, CDS1, DDX60, KLKB1, TMEM175, SPATA4, DOK7, ZNF721, SPMAP2L, TBC1D19, UVSSA, FGA, CLDN24, SOWAHB, DKK2, RELL1, FBXO8, CISD2, LAMTOR3, ACER2, RASL11B, DTX2, TENM3, SPOCK3, SH2D4A, STAP1, OCIAD1, SETD7, MUC1, SYNE2, LGI2, PDE5A, FGF2, ENO4, RUFY4, STX18, SMYD3, CDKL2, WFS1, SLC30A9, GHRH, KNDC1, ZBTB21, CENPU, PPBP, PACRGL, ABLIM2, CDKN2AIP, SFRP2, S100P, ATP5ME, TKTL2, LYAR, CENPE, SKA3, STIM2, CENPM, RBCK1, GSX2, DLAT, CASP8AP2, CSN2, RNF4, RNF175, CXCL6, FAM184B, GABRG1, CASP3, GASK1B, ZNF626, HSD17B13, ADAMTS16, ME2, TRIM2, RFC1, TACR3, UCP1, SLC12A8, SOD3, UFSP2, HTT, UGT2B17, MRC1, WDFY3, GALR2, NBPF8, BIRC7, NOA1, PCDH18, CAAP1, INPP4B, MSANTD1, PCLO, IBSP, HNRNPDL, SEC24B, TLR3, TRMT44, CPE, AMTN, LEF1, JADE1, EXOSC9, POMZP3, SMARCAD1, GNPDA2, NRDE2, MTTP, INTS12, FAM241A, COL25A1, PDE6B, ALDH16A1, KLB, IRAK2, SPRY1, FREM1, RASSF6, PAX8, ALKBH8, UPK3B, ERBB4, CTSO, SHISA3, TAX1BP1, DHX15, VEGFC, TMEM33, MMRN1, NBPF9, TBC1D1, QDPR, LNP1, UBE2QL1, TTC39B, PPID, TAMM41, MEX3C, EIF4G2, MFAP3L, GAB1, FOXK2, ELOVL6, GLRA3, EGF, MUC5B, LRRC66, LINGO2, FER, C4orf17, PDE4DIP, AP1AR, KRT4, TYRP1, BMPR1B, PRIMPOL, SEC31A, MMAA, FGFBP1, SRP72, MAP2K3, CXCL2, HGFAC, GRK4, ODAM, MLC1, EVC, AHRR, RPS6, CDC27, CDR2, TRIML2, NUDT9, SAMD1, ERVMER34-1, CORIN, ZBTB49, THAP6, FAM151B, GAR1, HPF1, ABRAXAS1, TCHH, FOXO6, SDHD, ABCG2, PDZK1IP1, PDZD9, RUFY1, MICAL2, METTL25B, IFNK, PDS5A, ADAMTS6, CKAP2, INTU, ADH1B, FRG2, NBAS, PTPRN2, VSIR, SPP1, SCAPER, STK32B, SEPSECS, ZNF732, TMPRSS11E, MFSD8, PDZD8, OPRL1, MYOM2, TMEM128, PTPN13, CNGA1, SCOC, CEP44, DMXL1, FDXACB1, KLHL2, IFNA1, ABCE1, SCRG1, CARD10, NUP54, SLK, GALP, ALB, TSPAN8, RWDD4, PNLIPRP3, CFAP184, NEK1, NR3C2, BRK1, HSPA12A, PAPSS1, ACE, USO1, RXFP1, PGM2, MAD2L1, PDLIM5, MPDZ, CLNK, TIGD2, CXCL1, CCDC171, ANTXRL, PDGFC, CDKN2B, RGS12, DKK3, GHR, RPS3A, NPFFR2, TDG, JAKMIP1, FOCAD, HRCT1, CRMP1, CABP5, NDUFC1, ENOPH1, TMPRSS11F, PLAC8, FABP2, FANCD2, METTL9, TADA2B, ARHGEF38, EXOC4, RRAGA, MAOB, TATDN2, CCDC110, BAIAP2L2, GRIK4, CLGN, RUFY3, AVL9, CXCL10, LRRC19, BBS12, ADRA2C, TSPAN5, MCUB, USP47, LNX1, NSUN7, SPON2, FGG, PDLIM3, FTCD, PLIN4, AREG, NPIPA1, MUC3A, LDB2, CRYAB, HAUS6, WWOX, LRAT, SH3PXD2A, TBC1D14, NRCAM, TMA16, PDE4D, TMPRSS11A, SIK2, IFNA6, CNOT6L, WDR1, TXK, STOX1, TBC1D22A, PSD3, CCDC63, UGT2B7, PPARGC1A, OTUD4, FNIP2, ARHGEF2, CC2D2A, BEND4, TEC, ZNF880, IFNB1, SEC22B, SLC18A2, MAOA, FGF5, MUC6, KLF3, WWC2, FLYWCH1, FANCD2OS, HADH, UGT2B15, ZCCHC4, TSPAN33, UNC5C, HNRNPD, TNIP3, SMARCA5, LIN54, CCNI, POU5F2, CNTLN, SLC9B2, CLCN3, IGSF6, SCFD2, ANTXR2, MND1, KBTBD3, CTRB2, THEMIS2, FRAS1, HHIP, FAM47E, GALNT7, NBPF1, IFNA8, TLR6, ADAMTS12, MACROD2, PCDH7, NPHP4, HAUS3, OGFR, PRSS12, SLC5A11, SNX25, FOLH1, SLC6A11, PGBD5, EDNRA, AKR1C1, NCF4, PLA2G12A, OVGP1, SEL1L3, TRAM1L1, NPIPB5, HAUS4, PPP3CA, ANKRD50, RP1L1, CEP135, LAYN, GSTCD, ARLN, RPN2, CERS3, TAF4, ELMOD1, CHRNA9, SMIM20, SPCS3, KRTAP5-7, PI4K2B, UTP3, SPATA18, VAX1, ADPRHL1, SH2B2, EPHA5, ACSL1, MAGEC1, KRTAP5-5, SLC9D1, COL4A2, MOSMO, FGFBP2, CDH18, MTNR1A, PSAPL1, ELMOD2, MAPK10, MAEA, SPEF2, ANAPC10, N4BP2, DNAH17, NPNT, PPP2R1B, CCDC183, PAICS, ALPK1, GUCY1B1, ING2, MUC20, CRLF3, USP17L15, SLC25A4, TRIM54, SMAD4, PALLD, SLC22A11, CACNB2, EVC2, ANKRD20A1, ACSF3, NPY1R, CENPC, GPR78, RBM47, DDX46, COX18, MED16, CPEB2, DRC4, SLC25A31, ATP2B2, TXNRD2, TMEM131L, LCORL, MOB3B, POLR2B, ZNF827, RAB28, UQCRC2, TMEM150C, GHRL, TLR2, IGFN1, PLET1, UGT2B28, SIRAL2, AADAT, WDR19, IFT74, SH3BP2, PPEF2, LSM6, MAN2B2, GAK, GRPEL1, EPGN, CLOCK, STATH, SORL1, SYNPO2, PARM1, HERC3, KCNJ12, SCLT1, LAP3, ARSJ, TNNT3, KDM4C, PCDHB8, CFAP68, MYO1C, RPL34, EREG, MAP9, PPP1R7, ZNF595, ENPP6, OCIAD2, ALG9, RIPK4, TLR1, TUSC1, PRDM15, OTOA, C2CD2, SLC2A9, ANKRD17, CWF19L2, NICOL1, PCDHB7, TLL1, ZNF141, AGAP9, SEC13, THAP9, ANXA8, CYTL1, LRBA, CYP2U1, RNF150, PTS, AHNAK2, NKAIN2, TK1, PLRG1, AFG2A, DCAF16, CXXC4, RCHY1, MED12L, AHCYL2, H2AZ1, SLBP, EPPK1, MX1, MAB21L2, ODAPH, GLRB, UBE2K, GUF1, CGREF1, TDO2, NOC4L, FRG1, RRAS2, TEK, CTRB1, CXCL5, KIF27, MMP24, NMU, SEC24D, BST1, COMMD8, VWA3A, SH3GL2, ASB5, MRPS14, GPRIN3, MANBA, FGFR3, CAMK2D, SORCS3, DIAPH2, IRAG2, C4orf46, TEX12, ANAPC4, ZDHHC21, TET2, FBXL16, TNFSF8, COL17A1, PLIN2, PKD1L3, QKI, MRFAP1L1, STPG2, MOB1B, AFP, FBXL5, CCNG2, ANXA3, STOX2, CNOT1, USP4, TMEM154, GRSF1, GABRA2, NOP14, DCTD, CASP6, F11, TMEM192, SLC24A2, UBA6, HOATZ, LILRA3, EQTN, ARAP2, OGDHL, MTHFD2L, KLHDC2, P2RX1, FOXRED1, FGFRL1, PABPC3, FAM114A1, TIGD4, ZAR1, TYRO3, GPKOW, FAM53A, TAPT1, PEX5, YIPF7, FHIT, SLC6A12, DCLK2, PDE1C, NUDT6, DIXDC1, MRPS18C, C10orf105, TRAPPC11, SLC25A24, SLC4A10, ETFDH, CNTN5, ADH1C, GOLGA6L2, PAQR3, ZAN, USP38, CHM, SLC10A4, HELT, FHDC1, FAM25C, USP53, NKAPD1, MUC12, WDR90, PGGHG, DLG2, TRMT10A, MICU1, SNAPC3, LRPAP1, PGCKA1, SLAIN2, ZNF737, EEF2K, SMAD1, NDST3, MGST2, DDIT4L, DTHD1, CDKN2A, HSPA4L, C4orf33, CBR4, FAM47E-STBD1, TMEM129, FBN3, SULT1B1, SLC9B1, ART3, CTBP1, LRIT3, DHRS4L2, SPAG16, LIMCH1, ENPEP, RAPGEF2, FBXW7, FRYL, SLC75A1, UGT2B4, CCNA2, UNKL, ACOT7, NCAPG, PTPN6, DUS3L, NKX3-2, STN1, NPIPB4, FIP1L1, BMP2K, TMEM156, RHOH, DAPP1, TMEM184C, SLIT2, PRAM1, GUCY1A2, FARS2, ADH7, CFAP96, CD38, SLN, SHROOM3, BOD1L1, PPM1K, EXOC1, ZFYVE28, TBCEL, PCGF3, AIMP1, MYO7A, TNFSF15, PDCL2, KDR, SCARB2, SLC10A6, ATP8A1, ASPNAT, SCNN1A, ARL9, FADS6, DMAC1, LIAS, BANK1, SUMO3, SGMS2, HAND2, YTHDC1, MUC7, SCD5, RYR3, GUCY1A1, KRTAP4-1, ZFYVE19, AASDHPPT, CDA, MRO, HOPX, NSG1, NELFA, ATP10D, ARHGAP10, LARP1B, RAP1GDS1, TECTA, SORBS2, LETM1, KCNQ2, PGRMC2, IFNA2, CHCHD3, DMP1, EZR, PHGR1, KIF25, MSMO1, CCDC158, PRKG2, MROH8, NAA15, HS3ST1, LURAP1L, HERC6, LGALS7B, IGSF10, INTS1, TIFA, MRFAP1, SMIM14, NKX6-1, ZNF676, AASDH, UMODL1, USP7, BLTP1, C1QTNF7, DNAJB14, NUTM1, TACC3, TMEM144, BOK, AFF1, CYP4V2, AURKA, TMPRSS2, CXCL9, CATSPERB, DCAF4L1, NEUROG2, TMPRSS11D, IL15, PITPNM1, NFKB1, MSX1, KCNIP4, DCUN1D4, MXD4, POLR3E, RPL9, CRYBG2, ANXA10, ENTPD2, PLK4, TLR10, VHL, WDR17, PSIP1, PRSS48, DNTTIP2, DRD5, RNF212, TMEM68, IRF2, KIT, SBF2, SDAD1, HRH1, LAMB4, SPARCL1, ANKRD37, KLHL8, VWA2, G3BP2, KRTAP4-8, ACOX3, PABPC4L, RBPJ, SULT1E1, SRD5A3, KIAA0232, BDH2, ANXA5, GNRHR, CCDC149, ACAA2, CAMKK2, HPSE, CXCL11, ADH5, HAUS2, ADD1, AFAP1, PNLIPRP2, CCDC83, FAM186A, PIGG, HMGB2, ANO9, SREBF1, PTPRD, CDH23, FAM149A, ELF2, MRPL1, SC5D, ATOH1, NAF1, CRACD, PIEZO2, POLN, FREM3, BLOC1S4, MRPL21, SLC26A1, SLC34A2, GRIK2, HSD17B11, NEIL3, EML5, NBPF20, REST, BMP3, MGARP, METTL14, MTAP, MLLT3, NSUN2, FAT4, MUC19, TMEM236, MYOZ2, OSTC, AGA, ELAC1, EVI5, ADAMTS3, PRDM8, PRIM2, FAT1, ARHGEF9, PITX2, NIPAL1, IGFBP7, ASCC1, PRKN, TMEM167A, LMF2, ANKLE2, SSC5D, BBS7, CHIC2, DGKQ, TRAF3IP3, ZFYVE16, OVCH2, ZNF543, CFI, RAB33B, ZNF518B, IDUA, GPM6A, SNCA, DSPP, PIH1D2, LRP2BP, IFT81, RRH, FGB, BCO2, PPAT, CXCL3, PSAP, SH3TC1, COQ2, TFDP1, HTRA3, GALNTL6, GSDMC, VGLL4, MAP2K4, LARP7, FAM13A, HELQ, ABCA7, ATXN3, ANXA8L1, ARFIP1, PPA2, UGDH, DCK, IFNA13, TMEM165, ABCG1, NAAA, NSD2, TRPC3, C4orf36, SWAP70, PLAA, CFAP299, DDX60L, ACTRT3, ADAMTSL1, ATG7, TBC1D9, GRIA2, LGALS7, PKD2, CPLX1, ARHGAP24, MEPE, GYPE, TIMM8B, LAPTM5, ROCK2, SLC4A4, HPGD
